Paper: PMC4062048
Gene lists read by software from the paper's tables and supplementary files (Rummagene). Names were converted to human gene symbols, whatever the organism studied; row order is not kept.

Column: gm537-S1.docx-0-Gene
Caption: possessed at least one copy of KIR2DL5 and either or both of KIR2DL2 and KIR3DS**1**  Additional file 1: Table S1Oligonucleotide primers and probes used in this study. Table S2. Summary of KIR CNV genotypes in 19 samples, tested using qPCR and ddPCR. Table S3. Droplet counts and lambda statistics for all tests carried out in this study. Figure S1. Results of ddPCR KIR CNV assay: KIR2DL1. Figure S2. Results of ddPCR KIR CNV assay: KIR2DS1. Figure S3. Results of ddPCR KIR CNV assay: KIR2DS2. Figure S4. Results of ddPCR KIR CNV assay: KIR2DS3. Figure S5. Results of ddPCR KIR CNV assay: KIR2DS5. Figure S6. Results of ddPCR KIR CNV assay: KIR3DL1. Figure S7. Results of ddPCR KIR CNV assay: KIR3DP1. Figure S8. Results of ddPCR KIR CNV assay: KIR3DS1  Click here for file
Genes (8): KIR3DL1, KIR2DS1, RPP30, KIR2DS5, KIR2DS2, KIR2DL1, KIR3DS1, KIR2DS3
